Paper: PMC12126128
Source: Rummagene, which extracts columns of genes from supplementary tables. Genes are given as human symbols even where the study used another organism, and not in the table's order.

Column: iovs-66-5-42_s002.xlsx-aav_clo_vs_aav_padj_genesymbol-ensembl_gene_id
Genes (860): ABCA1, ABCG2, ABHD3, ABHD5, ACBD7, ACHE, ACOXL, ACTA1, ACTBL2, ADAM28, ADAM29, ADAM8, ADAMTS6, ADAMTSL1, ADAMTSL4, ADGRF1, ADGRF5, ADORA1, ADRA1B, ADRA2A, ADSS1, AGAP2, AIF1L, AKAP12, AKR1B10, AKR1D1, ALDH5A1, ALOXE3, ALPP, AMIGO2, AMTN, ANGPTL4, ANGPTL6, ANK1, ANKRD45, ANLN, ANXA8L1, AP3B2, APBA1, APOBEC3B, APOE, APOL1, AREG, ARHGAP11A, ARHGAP8, ARHGEF4, ARL9, ASB18, ASIC1, ASIC2, ASPA, ASPM, ASRGL1, ATAD2, ATAD5, ATG9B, ATP1B3, ATP6V0A4, ATP8A2, AUNIP, AURKA, AURKB, B3GNT4, BARD1, BCL11A, BCL2, BEND5, BIK, BIRC5, BIRC7, BLM, BMP6, BORA, BRCA1, BRCA2, BRI3BP, BRIP1, BUB1, BUB1B, C18orf54, C1QL4, C1QTNF1, C1QTNF3, C1orf116, C21orf58, C2orf72, C4BPB, C4orf46, C5, C5orf34, C7, C7orf57, C8orf34, C9orf40, CA1, CA2, CA3, CACNA1A, CACNB4, CALHM3, CAPN11, CARMIL2, CARNS1, CASQ1, CBLN2, CCDC141, CCDC15, CCDC150, CCDC190, CCL2, CCL26, CCN3, CCN5, CCNA1, CCNA2, CCNB1, CCNB2, CCNE2, CCNF, CD180, CD22, CD274, CD70, CDC25A, CDC25B, CDC25C, CDC45, CDC6, CDC7, CDCA3, CDCA5, CDCA7, CDCA8, CDH23, CDH3, CDK1, CDK15, CDK2, CDKN2C, CDKN3, CDT1, CEACAM1, CEND1, CENPA, CENPE, CENPF, CENPH, CENPI, CENPK, CENPM, CENPN, CENPO, CENPP, CENPQ, CENPU, CENPW, CEP128, CEP55, CEP85, CES3, CES4A, CGAS, CGB5, CGB7, CGB8, CHAF1A, CHAF1B, CHN1, CHN2, CHODL, CHRM2, CHRNA5, CHRNA9, CHTF18, CIP2A, CIT, CKAP2L, CKB, CKM, CKS1B, CLCA2, CLCNKA, CLDN4, CLDN6, CLSPN, CLXN, CMYA5, CNIH2, CNN1, CNTN1, CNTN4, COL13A1, COL15A1, COL16A1, COL17A1, COL25A1, COL4A6, COL7A1, COL9A2, COLEC12, COQ10A, CORO1A, COX6B2, COXFA4L3, CPA2, CPAP, CPN2, CPSF4L, CRYBG1, CSF2, CSMD3, CTH, CTSS, CTSV, CXCL3, CXCR4, CYP19A1, CYTH4, DACT3, DCAF4L1, DCDC2C, DCHS1, DCLK1, DDIAS, DDIT4, DENND2C, DEPDC1, DEPDC1B, DES, DGKI, DHFR, DLGAP5, DMBT1, DMC1, DNA2, DNAH6, DNAJC9, DNM3, DRAXIN, DRP2, DSCAM, DSCC1, DSN1, DTL, DUSP10, DUSP6, DYNLT4, E2F1, E2F7, E2F8, EBI3, ECM1, ECT2, EDNRB, EFNB3, EFR3B, EHF, ELAVL3, ELN, EMC7, EME1, ENTPD3, ERCC6L, ERFE, ERFL, ERG, ERICH2, ERVFRD-1, ERVMER34-1, ESAM, ESCO2, ESM1, ESPL1, ESYT3, EVI2B, EXO1, FAAP24, FAM111B, FAM117B, FAM131C, FAM161A, FAM181B, FAM81A, FAM9B, FANCA, FANCB, FANCD2, FANCE, FANCG, FANCI, FBXO43, FBXO5, FBXW10B, FCRLA, FCRLB, FEN1, FGF1, FGFR2, FHIT, FIRRM, FLG, FLG2, FOXM1, FOXRED2, FRMPD3, FRRS1L, FSD2, FSIP2, FST, FZD8, GABBR2, GALNT15, GALNT5, GALR2, GAS1, GAST, GCKR, GCOM1, GDF15, GDF6, GDF9, GDNF, GFOD1, GGH, GINS1, GINS2, GINS4, GJB3, GKN1, GLA, GMNN, GNG7, GNGT2, GOLGA8R, GPAT3, GPM6A, GPR132, GPR19, GPR3, GPR39, GPR87, GPRC5D, GPSM2, GREP1, GRHL3, GRIA1, GRIN2B, GTSE1, H1-2, H1-4, H1-5, H2AC13, H2AX, H2BC21, H2BC4, H2BC5, H2BC7, H2BC8, H4C5, H4C8, HAL, HAP1, HAPLN1, HASPIN, HECW2, HELLS, HEPACAM, HERC5, HEY1, HHIP, HJURP, HMGCLL1, HMMR, HRC, HRH1, HROB, HSPA6, HSPB3, HTR1D, HTR7, HYAL1, IFI44L, IFIT2, IFIT3, IGDCC4, IGFBP5, IGFL2, IGFN1, IGSF9, IL11, IL13RA2, IL1B, IL1RN, IL22RA1, IL33, IL37, IMMP2L, INSC, IQGAP3, IRS4, ISL1, ITGA2B, ITGB2, ITPRIPL1, IVL, KCNG3, KCNH5, KCNJ2, KCNK15, KCTD4, KIAA1755, KIF11, KIF14, KIF18A, KIF18B, KIF20B, KIF22, KIF23, KIF24, KIF26A, KIF2C, KIF4A, KIRREL3, KLF17, KLF4, KLHL33, KLHL41, KNDC1, KNL1, KNTC1, KRT13, KRT7, KRT86, L1CAM, LAMC2, LASP1NB, LBH, LCE5A, LCN2, LCN9, LCP1, LEPR, LGALS2, LHPP, LHX9, LIN9, LINGO4, LIPG, LMF2, LMNB1, LRP11, LRP1B, LRRC15, LRRC8C, LRRTM2, LRRTM3, LTBP1, LUM, LURAP1L, LVRN, LY6D, LYNX1-SLURP2, LZTS1, MAB21L4, MACROD1, MAD2L1, MAMLD1, MAOB, MAP1A, MAPK13, MARCKSL1, MARCO, MASTL, MATN3, MB, MBOAT1, MC5R, MCEE, MCF2L, MCM10, MCM2, MCM3, MCM4, MCM5, MCM8, MEI4, MELK, MERTK, MEX3A, MFAP5, MFRP, MFSD2A, MICA, MKI67, MKX, MLXIPL, MMP1, MMP3, MMS22L, MPP4, MPP7, MTBP, MTFR2, MUC16, MUC7, MXD3, MXRA5, MYBL2, MYBPC2, MYF6, MYH1, MYH16, MYH2, MYH7, MYL11, MYL2, MYO15B, MYO7A, MYO7B, MYORG, MYRIP, NAALADL2, NCAPD3, NCAPG, NCAPG2, NCAPH, NCF2, NDC80, NDNF, NDRG2, NECTIN4, NEIL3, NEK2, NEMP1, NES, NEURL1B, NGF, NGFR, NID2, NKAIN3, NKAIN4, NME5, NMNAT3, NMU, NR4A3, NRAP, NRGN, NT5DC4, NTM, NTRK3, NUDT1, NUF2, NUP62CL, NXPH2, OIP5, OLAH, OLFML1, OMA1, OPCML, OR4K1, ORC1, ORC6, OSBPL6, OTOF, OTULINL, P2RX7, PAMR1, PANO1, PAPPA, PAPPA2, PARM1, PBK, PCDH17, PCDH19, PCDH9, PCDHB15, PCDHB7, PCDHGA1, PCDHGA2, PCDHGA4, PCDHGA6, PCDHGB2, PCDHGB3, PCDHGC4, PCLAF, PDE4D, PDE6A, PDGFRB, PDIA2, PGF, PHF19, PIERCE2, PIGK, PIMREG, PKMYT1, PLAT, PLAU, PLCXD2, PLCXD3, PLCZ1, PLEKHA6, PLEKHG7, PLK4, PLK5, PMAIP1, PMEL, PNLIPRP3, POC1A, POLE, POLE2, POLQ, PORCN, POSTN, POTEE, POTEJ, POU2F3, POU5F1, POU5F1B, PPP1R12B, PPP1R1C, PPP1R9A, PRAG1, PRIM1, PRKAR2B, PRKCH, PRKN, PRR11, PSG2, PSG6, PSG8, PSMC3IP, PTAFR, PTGFR, PTHLH, PTPN22, PTPRQ, PTTG1, PYCARD, PYGM, QRICH2, RAB11FIP4, RAB3B, RAB3IL1, RAB7B, RACGAP1, RAD51, RAD51AP1, RAD54L, RAD9B, RAET1E, RAET1G, RAET1L, RAP1GAP, RAPGEF4, RASD1, RASL11B, RBL1, RBM44, RBP4, RECQL4, REEP1, REXO5, RFC3, RFC4, RFPL4A, RFPL4AL1, RGS2, RGS5, RHEBL1, RMI2, RNF112, RNF152, ROPN1, ROPN1B, RPP25, RRAD, RRM1, RRM2, RTBDN, RTKN2, RTL3, RTN1, RUMY3, RXFP1, RYR1, S100A5, S1PR3, S1PR4, SAA2, SACK1D, SAPCD2, SASS6, SAXO4, SBK2, SCARA3, SCG2, SCIN, SCML1, SCN11A, SCN3B, SCN7A, SCUBE2, SDC1, SEC11C, SEMA3F, SEMA4A, SEMA5B, SEPTIN4, SERPINA9, SERPINB4, SERPINB5, SERPINB7, SERPINE2, SERPINI1, SFN, SFRP4, SGCA, SGCD, SGIP1, SGO1, SGO2, SH2D1B, SHC4, SHCBP1, SHF, SHISA9, SHOC1, SIGLEC1, SIM1, SIX2, SKA3, SKOR1, SLAMF7, SLC15A3, SLC16A6, SLC18A3, SLC1A4, SLC22A2, SLC22A3, SLC24A4, SLC25A25, SLC26A2, SLC26A7, SLC27A6, SLC43A3, SLC46A3, SLCO1A2, SLCO5A1, SLN, SMIM10L2A, SMO, SNAP25, SOX4, SP140, SPAG5, SPC24, SPEF1, SPNS2, SPP1, SPRY4, SPTBN5, SSPN, ST6GAL1, STC1, STIL, STOM, STRIT1, STXBP5L, STYK1, SULT1C4, SUN3, SYCP2L, SYNPO2, SYT16, SYTL5, TACC3, TBX6, TCAP, TCF19, TEDC1, TEDC2, TENT5A, TFPI2, TG, TGM2, THBD, TIMELESS, TIMP4, TK1, TLCD3B, TLR2, TLR4, TMEM154, TMEM158, TMEM236, TMEM74B, TMEM97, TMSB15A, TMT1A, TNFRSF10D, TNFRSF11B, TNFSF14, TNFSF15, TNFSF9, TNNC1, TNNC2, TNNI1, TOP2A, TPH2, TPO, TPX2, TRAIP, TRAPPC9, TRDN, TRIM54, TRIM55, TRIM6, TRIML2, TRIP13, TROAP, TRPC3, TRPM8, TSPAN11, TTK, TUB, TUBA1A, TYMS, UBE2C, UBE2T, UCN2, UHRF1, UNC5B, UNC5D, VAV1, VAV3, VCAN, VRK1, WDHD1, WDR62, WDR76, WDR93, WNT16, WNT2B, XIRP1, XRCC2, ZGRF1, ZNF114, ZNF257, ZNF367, ZNF385D, ZNF519, ZNF560, ZNF695, ZNF726, ZNF732, ZNF804A, ZNF860, ZNF90, ZWILCH, ZWINT

Column: iovs-66-5-42_s002.xlsx-aav_clo_vs_aav_padj_genesymbol-external_gene_name
Genes (870): ABCA1, ABCG2, ABHD3, ABHD5, ACBD7, ACHE, ACOXL, ACTA1, ACTBL2, ADAM28, ADAM29, ADAM8, ADAMTS6, ADAMTSL1, ADAMTSL4, ADGRF1, ADGRF5, ADORA1, ADRA1B, ADRA2A, ADSS1, AGAP2, AIF1L, AKAP12, AKR1B10, AKR1D1, ALDH5A1, ALOXE3, ALPP, AMIGO2, AMTN, ANGPTL4, ANGPTL6, ANK1, ANKRD45, ANLN, ANXA8L1, AP3B2, APBA1, APBA2, APOBEC3B, APOE, APOL1, AREG, ARHGAP11A, ARHGAP8, ARHGEF4, ARL9, ARMC10, ASB18, ASIC1, ASIC2, ASPA, ASPM, ASRGL1, ATAD2, ATAD5, ATG9B, ATP1B3, ATP6V0A4, ATP8A2, AUNIP, AURKA, AURKB, B3GNT4, BARD1, BCL11A, BCL2, BEND5, BIK, BIRC5, BIRC7, BLM, BMP6, BORA, BRCA1, BRCA2, BRI3BP, BRIP1, BUB1, BUB1B, C18orf54, C1QL4, C1QTNF1, C1QTNF3, C1orf116, C21orf58, C2orf72, C4BPB, C4orf46, C5, C5orf34, C7, C7orf57, C8orf34, C9orf40, CA1, CA2, CA3, CACNA1A, CACNB4, CALHM3, CAPN11, CARMIL2, CARNS1, CASQ1, CBLN2, CCDC141, CCDC15, CCDC150, CCDC190, CCL2, CCL26, CCN3, CCN5, CCNA1, CCNA2, CCNB1, CCNB2, CCNE2, CCNF, CD180, CD22, CD274, CD70, CDC25A, CDC25B, CDC25C, CDC45, CDC6, CDC7, CDCA3, CDCA5, CDCA7, CDCA8, CDH23, CDH3, CDK1, CDK15, CDK2, CDKN2C, CDKN3, CDT1, CEACAM1, CEND1, CENPA, CENPE, CENPF, CENPH, CENPI, CENPK, CENPM, CENPN, CENPO, CENPP, CENPQ, CENPU, CENPW, CEP128, CEP55, CEP85, CES3, CES4A, CGAS, CGB5, CGB7, CGB8, CHAF1A, CHAF1B, CHN1, CHN2, CHODL, CHRM2, CHRNA5, CHRNA9, CHTF18, CIP2A, CIT, CKAP2L, CKB, CKM, CKS1B, CLCA2, CLCNKA, CLDN4, CLDN6, CLSPN, CLXN, CMYA5, CNIH2, CNN1, CNTN1, CNTN4, COL13A1, COL15A1, COL16A1, COL17A1, COL25A1, COL4A6, COL7A1, COL9A2, COLEC12, COQ10A, CORO1A, COX6B2, COXFA4L3, CPA2, CPAP, CPN2, CPSF4L, CRYBG1, CSF2, CSMD3, CTH, CTSS, CTSV, CXCL3, CXCR4, CYP19A1, CYTH4, DACT3, DCAF4L1, DCDC2C, DCHS1, DCLK1, DDIAS, DDIT4, DDX52, DENND2C, DEPDC1, DEPDC1B, DES, DGKI, DHFR, DLGAP5, DMBT1, DMC1, DNA2, DNAH6, DNAJC9, DNM3, DRAXIN, DRP2, DSCAM, DSCC1, DSN1, DTL, DUSP10, DUSP6, DYNLT4, E2F1, E2F7, E2F8, EBI3, ECM1, ECT2, EDNRB, EFNB3, EFR3B, EHF, ELAVL3, ELN, EMC7, EME1, ENTPD3, ERCC6L, ERFE, ERFL, ERG, ERICH2, ERVFRD-1, ERVMER34-1, ESAM, ESCO2, ESM1, ESPL1, ESYT3, EVI2B, EXO1, FAAP24, FAM111B, FAM117B, FAM131C, FAM161A, FAM181B, FAM81A, FAM9B, FANCA, FANCB, FANCD2, FANCE, FANCG, FANCI, FBXO43, FBXO5, FBXW10B, FCRLA, FCRLB, FEN1, FGF1, FGFR2, FHIT, FIRRM, FLG, FLG2, FOXM1, FOXRED2, FRMPD3, FRRS1L, FSD2, FSIP2, FST, FZD8, GABBR2, GALNT15, GALNT5, GALR2, GAS1, GAST, GCKR, GCOM1, GDF15, GDF6, GDF9, GDNF, GFOD1, GGH, GINS1, GINS2, GINS4, GJB3, GKN1, GLA, GMNN, GNG7, GNGT2, GOLGA8R, GPAT3, GPM6A, GPR132, GPR19, GPR3, GPR39, GPR87, GPRC5D, GPSM2, GREM1, GREP1, GRHL3, GRIA1, GRIN2B, GTSE1, H1-2, H1-4, H1-5, H2AC13, H2AX, H2BC21, H2BC4, H2BC5, H2BC7, H2BC8, H4C5, H4C8, HAL, HAP1, HAPLN1, HASPIN, HECW2, HELLS, HEPACAM, HERC5, HEY1, HHIP, HJURP, HMGCLL1, HMMR, HRC, HRH1, HROB, HSPA6, HSPB3, HTR1D, HTR7, HYAL1, IFI44L, IFIT2, IFIT3, IGDCC4, IGFBP5, IGFL2, IGFN1, IGSF9, IL11, IL13RA2, IL1B, IL1RN, IL22RA1, IL33, IL37, IMMP2L, INSC, IQGAP3, IRS4, ISL1, ITGA2B, ITGB2, ITPRIPL1, IVL, KCNG3, KCNH5, KCNJ2, KCNK15, KCTD4, KIAA1755, KIF11, KIF14, KIF18A, KIF18B, KIF20B, KIF22, KIF23, KIF24, KIF26A, KIF2C, KIF4A, KIFC1, KIRREL3, KLF17, KLF4, KLHL33, KLHL41, KNDC1, KNL1, KNTC1, KRT13, KRT7, KRT86, L1CAM, LAMC2, LASP1NB, LBH, LCE5A, LCN2, LCN9, LCP1, LEPR, LGALS2, LHPP, LHX9, LIN9, LINGO4, LIPG, LMF2, LMNB1, LRP11, LRP1B, LRRC15, LRRC8C, LRRTM2, LRRTM3, LTBP1, LUM, LURAP1L, LVRN, LY6D, LYNX1-SLURP2, LZTS1, MAB21L4, MACROD1, MAD2L1, MAMLD1, MAOB, MAP1A, MAPK13, MARCKSL1, MARCO, MASTL, MATN3, MB, MBOAT1, MC5R, MCEE, MCF2L, MCM10, MCM2, MCM3, MCM4, MCM5, MCM8, MEI4, MELK, MERTK, MEX3A, MFAP5, MFRP, MFSD2A, MICA, MKI67, MKX, MLXIPL, MMP1, MMP3, MMS22L, MPP4, MPP7, MTBP, MTFR2, MUC16, MUC7, MXD3, MXRA5, MYBL2, MYBPC2, MYF6, MYH1, MYH16, MYH2, MYH7, MYL11, MYL2, MYO15B, MYO7A, MYO7B, MYORG, MYRIP, NAALADL2, NCAPD3, NCAPG, NCAPG2, NCAPH, NCF2, NCOR2, NDC80, NDNF, NDRG2, NECTIN4, NEIL3, NEK2, NEMP1, NES, NEURL1B, NGF, NGFR, NID2, NKAIN3, NKAIN4, NME5, NMNAT3, NMU, NOSTRIN, NR4A3, NRAP, NRGN, NT5DC4, NTM, NTRK3, NUDT1, NUF2, NUP62CL, NXPH2, OIP5, OLAH, OLFML1, OMA1, OPCML, OR4K1, ORC1, ORC6, OSBPL6, OTOF, OTULINL, P2RX7, PAMR1, PANO1, PAPPA, PAPPA2, PARM1, PBK, PCDH17, PCDH19, PCDH9, PCDHB15, PCDHB7, PCDHGA1, PCDHGA2, PCDHGA4, PCDHGA6, PCDHGB2, PCDHGB3, PCDHGC4, PCLAF, PDE4D, PDE6A, PDGFRB, PDIA2, PGF, PHF19, PIERCE2, PIGK, PIMREG, PKMYT1, PLAT, PLAU, PLCXD2, PLCXD3, PLCZ1, PLEKHA6, PLEKHG7, PLK4, PLK5, PMAIP1, PMEL, PNLIPRP3, POC1A, POLE, POLE2, POLQ, PORCN, POSTN, POTEE, POTEJ, POU2F3, POU5F1, POU5F1B, PPP1R12B, PPP1R1C, PPP1R9A, PRAG1, PRIM1, PRKAR2B, PRKCH, PRKN, PRR11, PSG2, PSG6, PSG8, PSMC3IP, PTAFR, PTGFR, PTHLH, PTPN22, PTPRQ, PTTG1, PYCARD, PYGM, QRICH2, RAB11FIP4, RAB3B, RAB3IL1, RAB7B, RACGAP1, RAD51, RAD51AP1, RAD54L, RAD9B, RAET1E, RAET1G, RAET1L, RAP1GAP, RAPGEF4, RASD1, RASL11B, RBL1, RBM44, RBP4, RECQL4, REEP1, REXO5, RFC3, RFC4, RFPL4A, RFPL4AL1, RGS2, RGS5, RHEBL1, RMI2, RNF112, RNF152, ROPN1, ROPN1B, RPP25, RPS9, RRAD, RRM1, RRM2, RTBDN, RTKN2, RTL3, RTN1, RUMY3, RXFP1, RYR1, S100A5, S1PR3, S1PR4, SAA2, SACK1D, SAPCD2, SASS6, SAXO4, SBK2, SCARA3, SCG2, SCIN, SCML1, SCN11A, SCN3B, SCN7A, SCUBE2, SDC1, SEC11C, SEMA3F, SEMA4A, SEMA5B, SEPTIN4, SERPINA9, SERPINB4, SERPINB5, SERPINB7, SERPINE2, SERPINI1, SFN, SFRP4, SGCA, SGCD, SGIP1, SGO1, SGO2, SH2D1B, SHC4, SHCBP1, SHF, SHISA9, SHOC1, SIGLEC1, SIM1, SIX2, SKA3, SKOR1, SLAMF7, SLC15A3, SLC16A6, SLC18A3, SLC1A4, SLC22A2, SLC22A3, SLC24A4, SLC25A25, SLC26A2, SLC26A7, SLC27A6, SLC43A3, SLC46A3, SLCO1A2, SLCO5A1, SLN, SMIM10L2A, SMO, SNAP25, SOX4, SP140, SPAG5, SPC24, SPC25, SPEF1, SPNS2, SPP1, SPRY4, SPTBN5, SSPN, ST6GAL1, STC1, STIL, STOM, STRIT1, STXBP5L, STYK1, SULT1C4, SUN3, SYCP2L, SYNPO2, SYT16, SYTL5, TACC3, TBX6, TCAP, TCF19, TEDC1, TEDC2, TENT5A, TFPI2, TG, TGM2, THBD, TIMELESS, TIMP4, TK1, TLCD3B, TLR2, TLR4, TMEM154, TMEM158, TMEM236, TMEM74B, TMEM97, TMSB15A, TMT1A, TNFRSF10D, TNFRSF11B, TNFSF14, TNFSF15, TNFSF9, TNNC1, TNNC2, TNNI1, TOP2A, TPH2, TPO, TPX2, TRAIP, TRAPPC9, TRDN, TRIM54, TRIM55, TRIM6, TRIML2, TRIP13, TROAP, TRPC3, TRPM8, TSPAN11, TTK, TUB, TUBA1A, TYMS, UBE2C, UBE2T, UCN2, UHRF1, UNC5B, UNC5D, VAV1, VAV3, VCAN, VRK1, WDHD1, WDR62, WDR76, WDR93, WNT16, WNT2B, XIRP1, XRCC2, ZGRF1, ZNF114, ZNF257, ZNF367, ZNF385D, ZNF470-DT, ZNF519, ZNF560, ZNF695, ZNF726, ZNF732, ZNF804A, ZNF860, ZNF90, ZWILCH, ZWINT
